Gene lists read by software from the paper's tables and supplementary files (Rummagene). Names were converted to human gene symbols, whatever the organism studied; row order is not kept.

Genes (5): CYP3A4, CYP2D6, CYP2C8, CYP2C9, CYP1A2
Column: v1.xml-Table_1-Enzyme

Genes (8): CYP2C9, CYP1A2, GAPDH, CYP2B6, CYP2C19, CYP3A4, CYP2C8, CYP2D6
Column: mmc4.docx-0-Gene_name

Paper: PMC13688977
